Paper: PMC7931673
Source: Rummagene, which extracts columns of genes from supplementary tables. Genes are given as human symbols even where the study used another organism, and not in the table's order.

Column: main.nxml--Marker
Caption: April 30, 2020, (Supplementary Methods; Supplementary Table 12, Supplementary Table 13, Supplementary Table 14, **Supplementary Table 15**)  Olink Analytes in Patients With and Without GI SymptomsIL8VEGFACD8AMCP.3GDNFCDCP1CD244IL7OPGLAP.TGF.beta.1uPAIL6IL.17CMCP.1IL.17ACXCL11AXIN1TRAILIL.20RACXCL9CST5IL.2RBIL.1.alphaOSMIL2CXCL1TSLPCCL4CD6SCFIL18SLAMF1TGF.alphaMCP.4CCL11TNFSF14FGF.23IL.10RAFGF.5MMP.1LIF.RFGF.21CCL19IL.15RAIL.10RBIL.22.RA1IL.18R1PD.L1Beta.NGFCXCL5TRANCEHGFIL.12BIL.24IL13ARTNMMP.10IL10TNFCCL23CD5CCL3Flt3LCXCL6CXCL10X4E.BP1IL.20SIRT2CCL28DNEREN.RAGECD40IL33IFN.gammaFGF.19IL4LIFNRTNMCP.2CASP.8CCL25CX3CL1TNFRSF9NT.3TWEAKCCL20ST1A1STAMBPIL5ADATNFBCSF.1
Genes (30): DNER, CCL25, TNF, CD40, KITLG, HGF, CD8A, CCL4, CD244, TNFSF12, CCL3, CST5, CDCP1, LTA, TNFRSF9, CD5, CXCL8, VEGFA, TNFSF14, CCL19, CX3CL1, STAMBP, CCL11, CXCL9, SIRT2, TNFSF10, CD6, TNFSF11, AXIN1, OSM

Column: main.nxml--Marker_1
Genes (26): TSLP, GDNF, CXCL6, CCL23, TNFRSF11B, IL18, LIF, ADA, IL6, IL33, IL2, CCL20, IL13, IL4, SULT1A1, IL10, IL5, SLAMF1, CCL28, CXCL1, NRTN, CXCL5, IL7, CXCL10, ARTN, CXCL11

Column: main.nxml--Analyte
Genes (56): CD6, TNFSF11, CD5, CD244, IL13, CCL20, CCL19, NRTN, CX3CL1, SLAMF1, CXCL8, SULT1A1, TNFRSF9, CCL3, KITLG, CXCL10, IL4, TNFSF12, IL2, CCL11, ARTN, CXCL5, CD40, OSM, CCL23, DNER, CD8A, TNF, SIRT2, TSLP, HGF, CXCL11, CCL4, IL6, VEGFA, TNFSF14, LTA, GDNF, ADA, CCL25, IL33, IL5, CXCL9, AXIN1, CST5, CDCP1, CXCL1, CCL28, STAMBP, IL7, CXCL6, TNFRSF11B, IL10, TNFSF10, LIF, IL18

Column: mmc4.xlsx-Sheet1-Unnamed_2
Caption: Supplementary Dataset1
Genes (24): EPX, KIT, CD69, B3GAT1, NT5E, MRC1, CD86, NCAM1, ICAM1, CD19, CD38, ICOS, CEACAM8, CCR7, PTPRC, ITGB1, CD8A, IL7R, CD274, CD4, CD27, ITGAE, CD14, IL3RA
